Paper: PMC3865150
Source: Rummagene, which extracts columns of genes from supplementary tables. Genes are given as human symbols even where the study used another organism, and not in the table's order.

Column: pone.0083041.nxml--Gene_Name; pone.0083041.nxml--Reference_gene
Caption: contrast, were among the most unstable genes in term of expression level (Tables 4-7). **Table 8**  Results of ranking of nine candidate reference genes obtained using six different software programs and rank aggregation of candidate reference genes for all studied tissuesALASHSP-90HMBS18s rRNAACACB2MGAPDHACT-BRPS18
Genes (7): ACTB, ALAS1, B2M, RPS18, HMBS, GAPDH, ACACA

Column: pone.0083041.nxml--GenEx_NormFinder; pone.0083041.nxml--GenEx_geNorm; pone.0083041.nxml--NormFinder; pone.0083041.nxml--BestKeeper; pone.0083041.nxml--geNorm; and 2 more
Genes (6): ALAS1, ACACA, B2M, HMBS, GAPDH, RPS18
